Source: Rummagene, which extracts columns of genes from supplementary tables. Genes are given as human symbols even where the study used another organism, and not in the table's order.

Genes (6): FOXA2 MAP2 OPRD1 OPRK1 OPRM1 SLC6A3
Column: ADVS-11-2400847-s003.pdf-1-Unnamed_0

Genes (12): EOMES FOXA2 GBX2 MAP2 NANOG OPRD1 OPRK1 OTX2 PAX6 PITX3 SLC6A3 TH
Column: ADVS-11-2400847-s003.pdf-1-OCT4_15

Genes (13): EOMES FOXA2 GBX2 LMX1A MAP2 NANOG OPRK1 OPRM1 PAX6 PITX3 POU5F1 SLC6A3 TH
Column: ADVS-11-2400847-s003.pdf-6-Gene

Paper: PMC11151039
